Paper: PMC2627908
Source: Rummagene, which extracts columns of genes from supplementary tables. Genes are given as human symbols even where the study used another organism, and not in the table's order.

Column: 1477-7827-6-53.nxml--Gene
Caption: Intron-spanning gene-specific primers for real-time polymerase chain reaction (RT-PCR) were designed for TLRs **1**  Genebank accession numbers, product sizes and nucleotide sequence details of primers for RT-PCR analysis of mRNA expression of bovine TLR 1 to 10TLR1TLR2TLR3TLR4TLR5TLR6TLR7TLR8TLR9TLR10
Genes (10): TLR10 TLR5 TLR8 TLR2 TLR9 TLR1 TLR4 TLR3 TLR6 TLR7
